Gene lists read by software from the paper's tables and supplementary files (Rummagene). Names were converted to human gene symbols, whatever the organism studied; row order is not kept.

Genes (11): AQR, DNA2, HELZ, HELZ2, IGHMBP2, MOV10, MOV10L1, SETX, UPF1, ZGRF1, ZNFX1
Column: mmc2.xlsx-supplementary_file_1-HGNC_ID_gene; mmc2.xlsx-supplementary_file_1-Approved_symbol

Genes (21): AKT1, ATM, BAD, BAK1, BCL2L11, CASP8, CASP9, CTSB, CTSD, CTSZ, DFFA, ERN1, FADD, HTRA2, ITPR3, MAPK3, PDPK1, PIK3R3, TNFRSF10B, TNFRSF1A, XIAP
Column: mmc3.xlsx-OVERLAP-Gene_Name

Genes (23): AKT1, ATM, BAD, BAK1, BCL2, BCL2L11, CASP8, CASP9, CTSB, CTSD, CTSZ, DFFA, ERN1, FADD, HTRA2, ITPR3, MAPK3, PDPK1, TNFRSF10B, TNFRSF1A, UPF1, XIAP, ZNFX1
Column: mmc4.docx-0-Gene

Paper: PMC12182381
